Paper: PMC13224677
Gene lists read by software from the paper's tables and supplementary files (Rummagene). Names were converted to human gene symbols, whatever the organism studied; row order is not kept.

Column: 12915_2026_2602_MOESM2_ESM.xlsx-D_WW_vs_DW_maternal_effect-Unnamed_3
Genes (1946): A2M, A3GALT2, AADAT, AAMP, AASDH, ABAT, ABCA1, ABCC1, ABCC12, ABCC4, ABCE1, ABCF3, ABHD18, ABHD2, ABHD3, ABI3BP, ABRA, ABRAXAS1, ABTB1, ACADM, ACADSB, ACADVL, ACIN1, ACOT2, ACP5, ACSL6, ACSS2, ACTC1, ACTR2, ACTR3B, ADAM9, ADAMTS15, ADD2, ADGRB2, ADGRG2, ADGRL1, ADIPOR2, ADM2, AFF2, AFMID, AGA, AGBL1, AGL, AGMO, AGTR1, AGXT, AHCTF1, AHNAK, AIMP2, AIPL1, AK1, AK4, AK7, AKAP12, AKT1S1, ALAS1, ALDH18A1, ALDH3B1, ALDH5A1, ALDOA, ALDOC, ALG12, ALG6, ALG9, ALPK2, ALPK3, ALX3, AMOTL2, AMPD1, ANAPC1, ANGPTL7, ANKHD1, ANKK1, ANKRD1, ANKRD13C, ANKRD13D, ANKRD16, ANKRD26, ANKRD28, ANKRD33B, ANKRD9, ANKS1A, ANO1, ANO10, ANO5, ANO6, ANTXR2, ANXA1, ANXA11, ANXA2, ANXA5, AP3B2, APAF1, APCS, APLP2, APOA4, APOD, APOL3, AQP3, AQR, ARAF, ARG2, ARGLU1, ARHGAP18, ARHGAP24, ARHGAP27, ARHGAP44, ARHGEF16, ARHGEF38, ARL11, ARL14, ARL8B, ARPC1A, ARPC1B, ARRB1, ARRDC1, ASAP1, ASB1, ASB5, ASNS, ASPH, ASPN, ASTL, ATAD2, ATAD2B, ATAD3A, ATAD5, ATF3, ATF5, ATF7, ATF7IP, ATG4B, ATL3, ATM, ATP10D, ATP11A, ATP1A1, ATP1B3, ATP1B4, ATP2A2, ATP2B1, ATP2C1, ATP5IF1, ATP5PD, ATP7B, ATP8B1, ATP8B2, ATR, ATRAID, ATRIP, ATRX, ATXN1, ATXN10, AVPI1, B3GALT2, B3GNT7, B4GALNT4, B4GALT1, B4GALT3, BACH1, BAD, BAG3, BAIAP2L1, BARD1, BATF, BAZ1A, BCAR3, BCKDHB, BCL11A, BCL7A, BDH1, BDH2, BICC1, BICD2, BICDL1, BICRA, BIN2, BIRC6, BMAL1, BNIP3, BNIP3L, BOD1, BOK, BPGM, BPTF, BRAF, BRAT1, BRCA2, BRD1, BRD4, BRF1, BRF2, BRI3, BRIP1, BRMS1L, BROX, BRSK1, BRWD3, BTBD10, BTD, BTF3L4, C11orf96, C15orf40, C19orf12, C1GALT1C1, C1QL4, C1QTNF7, C1R, C1orf198, C1orf53, C2CD3, C3, C6orf136, C6orf58, C7, CACNA1F, CACNB2, CAD, CALCOCO2, CALD1, CALR, CAMK2B, CAMKV, CAND1, CANX, CAPN1, CAPN2, CAPN9, CAPNS1, CAPRIN1, CARD19, CARM1, CARMIL1, CARMIL3, CASP5, CASP7, CASQ1, CAV1, CAV2, CAVIN2, CBX2, CBX7, CCDC14, CCDC142, CCL20, CCL25, CCM2L, CCN1, CCNE2, CCNG1, CCNG2, CCNI, CCP110, CCSER2, CD163L1, CD276, CD302, CD33, CD53, CD63, CD69, CD81, CD9, CD99L2, CDAN1, CDC42EP3, CDC42SE1, CDC50B, CDH3, CDIP1, CDK5R1, CDKN1A, CDKN1B, CEACAM5, CEBPB, CEBPD, CEMIP2, CEP120, CEP135, CEP295, CEP83, CERS1, CES2, CFAP36, CFAP99, CFD, CH25H, CHAC1, CHAC2, CHAD, CHAF1A, CHD4, CHD6, CHD8, CHEK1, CHGA, CHMP1B, CHMP4B, CHMP5, CHRNB1, CHTF18, CHTOP, CIAO1, CIART, CIDEB, CIDEC, CIPC, CKAP5, CLDN11, CLDN19, CLDN23, CLDN4, CLDN5, CLDN6, CLDN7, CLDN8, CLEC4G, CLIP2, CLSPN, CLSTN3, CLTC, CLU, CLUH, CMBL, CMYA5, CNFN, CNN3, CNTN4, COA7, COASY, COL17A1, COL4A1, COL6A2, COL8A2, COPZ1, COQ8A, CORO7, COX4I1, COX5A, COX5B, COX6B1, COX8A, COXFA4, COXFA4L3, CP, CPAP, CPLX2, CPN2, CPOX, CPQ, CPT1A, CPXM1, CPXM2, CRABP2, CRAT, CREB1, CREB5, CRELD2, CRP, CRTAC1, CRYAA, CSDC2, CSE1L, CSGALNACT1, CSMD1, CSNK1D, CST3, CSTA, CSTB, CTDSP2, CTNNBIP1, CTSB, CTSD, CTXN1, CWF19L2, CXADR, CYB5D2, CYB5R3, CYBA, CYLD, CYP1B1, CYP24A1, CYP2A13, CYP3A4, CYP51A1, CYP8B1, DACT3, DAGLA, DAP, DAPK3, DAPL1, DBR1, DCAF15, DCK, DCST2, DCTPP1, DCUN1D5, DDA1, DDC, DDIT3, DDIT4L, DDX19B, DDX21, DDX28, DDX31, DDX3X, DDX4, DDX46, DDX5, DDX52, DDX54, DGCR8, DHCR24, DHCR7, DHRS1, DHRS12, DHX15, DHX29, DHX30, DHX37, DHX9, DIO1, DIP2C, DKC1, DLG2, DLG4, DLST, DLX3, DNAAF8, DNAJA2, DNAJA4, DNAJB11, DNAJB6, DNAJC10, DNAJC12, DNAJC13, DNAJC19, DNAJC2, DNAJC3, DNASE2, DNMT1, DNMT3B, DNTT, DOC2B, DPH2, DPP7, DPP9, DPT, DRAXIN, DROSHA, DRP2, DSCAM, DSCC1, DTX3L, DUS1L, DUS2, DUS3L, DUSP1, DUSP10, DUSP22, DUSP3, DUSP5, DUSP7, DYNC1H1, E2F3, E2F8, EBF1, EBP, ECE1, ECM1, ECPAS, ECRG4, EDIL3, EDN2, EDNRA, EED, EEF1A1, EEF2, EEF2K, EEIG1, EEPD1, EFEMP2, EGFR, EGLN1, EGLN2, EGLN3, EGR1, EHD2, EHD3, EHMT2, EIF2AK4, EIF4E, EIF4EBP2, EIF4EBP3, EIF4ENIF1, EIF4G1, EIF4G3, EIF5A, EIF5B, ELK3, ELOA, ELOVL6, ELP1, EMC8, EME1, EMILIN1, EMILIN2, EML3, EML6, EMP2, EMP3, ENC1, ENDOU, ENO1, ENOSF1, ENPP1, ENPP6, ENTPD3, EP400, EPC2, EPDR1, EPHB3, EPN2, EPOR, ERCC5, EREG, ERG28, ERGIC2, ERLEC1, ERMN, ERO1A, ESCO2, ESPL1, ESPN, ETFRF1, ETHE1, EVPL, EXD2, EXOC3L2, EXOSC1, EXOSC10, EXOSC9, EZH2, EZR, F10, F11R, F2RL1, F2RL2, F3, F9, FABP6, FAIM2, FAM107B, FAM111A, FAM161A, FAM234A, FAM32A, FAM78A, FANCB, FANCC, FANCD2, FAR1, FASTKD1, FBF1, FBL, FBLN7, FBXL15, FBXL18, FBXO2, FBXO25, FBXO38, FBXO43, FBXO48, FBXO7, FBXW5, FDFT1, FDPS, FDXACB1, FERMT2, FGF1, FGF2, FGFBP1, FGL1, FIBCD1, FIBIN, FILIP1, FIP1L1, FIRRM, FKBP1B, FKBP9, FLCN, FLNA, FLNC, FMN2, FMOD, FNBP1, FOS, FOSL2, FOXD3, FOXI1, FOXM1, FOXO1, FOXP1, FREM1, FREM2, FRK, FRRS1, FSTL1, FSTL3, FTH1, FTSJ3, FUBP3, FUCA1, FUCA2, FYCO1, FZD1, G3BP1, G6PC1, GAB1, GABARAP, GABARAPL1, GABARAPL2, GABRA6, GAD1, GADD45G, GALNT10, GALNT13, GALNT2, GAPDH, GAPDHS, GAREM2, GATAD2B, GBF1, GBGT1, GCDH, GCN1, GCNT3, GFM1, GGCT, GGH, GHITM, GHR, GID4, GIMAP2, GIMAP4, GIMAP7, GINM1, GIPC1, GJA3, GJB3, GJB4, GK, GLA, GLB1L2, GLG1, GLIPR2, GLIS2, GLOD5, GLS, GLTP, GLUL, GNAI3, GNAL, GNAQ, GNG5, GNGT1, GNL3, GNPAT, GNPNAT1, GOLIM4, GORASP2, GPI, GPR146, GPR17, GPR176, GPRC5A, GPX3, GPX4, GRB10, GRHPR, GRIK5, GRIN1, GRIP1, GRK1, GRWD1, GSK3B, GSN, GSTK1, GSTO1, GSTT2B, GTF2A1, GTF2E1, GTF3C5, GTF3C6, GTPBP2, GUCA1A, GYG1, GYS1, H1-0, H2AC21, H3-3B, HAO1, HASPIN, HAUS3, HAUS4, HAUS5, HAUS6, HAVCR1, HAX1, HBEGF, HBP1, HBZ, HCCS, HCFC1, HDAC1, HDAC8, HDHD5, HDLBP, HEATR3, HEATR5B, HEBP2, HECTD2, HECTD4, HELQ, HEPACAM2, HERC1, HERPUD2, HEXD, HGH1, HHATL, HIF1AN, HINFP, HINT3, HIPK3, HIRA, HIVEP2, HK1, HLA-DOA, HLF, HM13, HMBS, HMGCR, HMGCS1, HMOX2, HNMT, HNRNPAB, HNRNPF, HNRNPK, HNRNPU, HNRNPUL1, HOMEZ, HOPX, HOXC6, HP1BP3, HPDL, HPF1, HPGD, HPX, HSD17B12, HSD17B14, HSD17B7, HSD3B7, HSH2D, HSP90AA1, HSP90B1, HSPA4, HSPA5, HSPA8, HSPA9, HSPB1, HSPB8, HTRA2, HUWE1, HVCN1, HYKK, HYOU1, ICE2, IDH1, IDH2, IDI1, IDUA, IFI35, IFI44, IFRD1, IGF2, IGFBP1, IGFBP7, IL1R2, IL4I1, IL6R, IL6ST, ILDR1, ILK, ILRUN, INPP1, INSIG1, INSYN2B, INTS7, INTS8, IP6K1, IP6K2, IPO4, IPO8, IRF6, IRF9, ISCA1, ISCU, ITGA6, ITGA9, ITM2C, ITPKC, ITPRIP, JAK1, JAM3, JARID2, JDP2, JPH1, JPH2, JPH3, JUN, JUNB, KANK4, KAT2A, KATNBL1, KBTBD11, KBTBD12, KCNA2, KCNC2, KCNJ11, KCNK1, KCNK3, KCNMA1, KCNMB2, KCTD4, KDM2A, KDR, KHDRBS2, KHSRP, KIAA0408, KIDINS220, KIF22, KIF23, KIF26A, KIF2A, KIF2C, KIF3B, KIF4A, KIF5B, KLF3, KLF4, KLF6, KLHL15, KLHL2, KLHL22, KLHL25, KLHL31, KLHL36, KLHL41, KNTC1, KPNB1, KRR1, KRT15, KRT16, KRT18, KRT19, KRT8, KY, LAMB3, LAMC2, LAMP1, LAPTM4A, LARP1, LARP4, LARP4B, LARS2, LASP1, LASP1NB, LBH, LCAT, LCORL, LDAF1, LDHB, LDLR, LDLRAD2, LEF1, LEO1, LGALS1, LGALS3, LGALS3BP, LHX4, LIM2, LIMA1, LIMD2, LIME1, LIPA, LIPE, LMBRD1, LMF2, LMNA, LMNB2, LMOD1, LMOD2, LMX1B, LNX2, LOX, LOXL2, LPAR1, LPAR4, LPAR6, LPCAT1, LPCAT2, LPCAT4, LRFN1, LRP8, LRPPRC, LRRC1, LRRC15, LRRC17, LRRC18, LRRC2, LRRC28, LRRC32, LRRC43, LRRC58, LRRN1, LRWD1, LSG1, LSM11, LSM14A, LSS, LTB4R, LTBP3, LTN1, LUC7L3, LUZP4, LYVE1, MAFK, MAL, MALT1, MAN1A2, MAN2B1, MAP1LC3A, MAP1LC3B, MAP1LC3C, MAP2K1, MAP2K2, MAP2K4, MAP3K2, MAP3K20, MAP3K21, MAP3K4, MAP3K7CL, MAP4, MAPK13, MAPKBP1, MAPRE1, MARK4, MARVELD1, MAT2A, MATN1, MATN2, MBD2, MBD5, MBNL2, MBTPS1, MCL1, MCM10, MCM2, MCM6, MCM7, MCU, MDK, MDN1, ME3, MED13, MED16, MED24, MEF2A, MEFV, MEGF6, MEIS2, MELTF, METTL13, METTL21C, METTL3, MEX3A, MFRP, MFSD2A, MGA, MGAT4C, MGST1, MGST3, MIA, MIA2, MID1, MID1IP1, MIDN, MISO1, MKNK1, MKNK2, MLIP, MLKL, MLLT3, MMADHC, MMP13, MMP14, MMP2, MMS22L, MOB3A, MOG, MOGS, MOK, MON2, MOSPD1, MOV10, MPDU1, MPEG1, MPP7, MPST, MPV17L, MPZ, MR1, MRC2, MRPL49, MRPS6, MSH6, MSMO1, MSRB1, MTA3, MTFR1L, MTHFD2, MTM1, MUC15, MUSTN1, MYADM, MYBPH, MYH10, MYH6, MYL11, MYL12B, MYL2, MYL4, MYL5, MYL9, MYLIP, MYO10, MYO18A, MYO1D, MYO3A, MYO7A, MYOC, MYOM3, MYOZ2, MYRIP, MYT1, MYT1L, NAA15, NAA25, NAAA, NADK, NADK2, NAGA, NASP, NAT10, NAV2, NAXE, NBAS, NCALD, NCAN, NCAPD2, NCCRP1, NCEH1, NCF2, NCKAP5, NCLN, NCOA4, NCOA5, NCOA6, NCOR2, NDC1, NDFIP1, NDFIP2, NDRG1, NDRG2, NDUFA13, NDUFA7, NDUFAF3, NDUFAF5, NDUFB10, NDUFS8, NEFL, NEGR1, NELFA, NEURL4, NFATC1, NFATC2, NFE2L2, NHERF1, NICOL1, NID1, NINJ1, NINL, NIPA2, NIPAL2, NIT2, NKD2, NKX2-3, NLK, NLRC3, NLRP12, NME1, NME5, NMT1, NNT, NOA1, NOC2L, NOL10, NOL6, NOLC1, NOMO1, NOP10, NOP14, NOSIP, NOTUM, NPC2, NPDC1, NPHP4, NPL, NPPC, NPRL2, NPTX2, NR1D2, NR2F2, NR4A1, NR4A3, NR5A2, NRAP, NRF1, NRG4, NSA2, NSDHL, NT5C2, NTN4, NTNG2, NUAK2, NUDT4B, NUDT6, NUP107, NUP155, NUP188, NUP205, NUP35, NUP50, NUP58, NUP93, NUPR2, OARD1, OAT, OBI1, OCA2, OCLN, OCM2, OGDH, OGN, OIT3, OPHN1, OPN1SW, ORC2, ORC3, OTOR, OTOS, OTUD1, OXLD1, P2RX1, P3H1, P3H4, P4HA1, PABPN1, PADI2, PALB2, PALM2AKAP2, PALMD, PAMR1, PAN3, PAPLN, PAPSS1, PAQR5, PAQR9, PARD6A, PARL, PARN, PARP14, PARP2, PARP3, PARP9, PASK, PAX1, PAX6, PAXBP1, PAXIP1, PBX1, PCBP2, PCDH15, PCDH18, PCGF5, PCNX2, PCOLCE, PDCD11, PDCD4, PDE4D, PDE6C, PDE6G, PDE6H, PDGFB, PDGFRB, PDGFRL, PDHA1, PDIA4, PDIA6, PDK2, PDK3, PDLIM1, PDLIM4, PDSS1, PDZD8, PEDS1, PEF1, PERM1, PERP, PFKFB4, PFKM, PFKP, PFN2, PGAM1, PGAP6, PGD, PGGT1B, PGK1, PGLYRP2, PGM1, PGM3, PGPEP1, PGRMC1, PHACTR2, PHC1, PHETA1, PHF19, PHLDA3, PHYHD1, PHYKPL, PI4KB, PICALM, PIF1, PIGO, PIGT, PIGX, PIK3C2B, PIK3CA, PIK3IP1, PIK3R2, PIKFYVE, PIM3, PINK1, PIP5K1B, PITPNB, PKM, PKP3, PLA2G3, PLA2G4A, PLB1, PLBD2, PLCD3, PLCG1, PLCH2, PLEKHF1, PLEKHH1, PLGRKT, PLOD1, PLOD2, PLPP2, PLPPR5, PLSCR1, PLXNB1, PLXNB3, PMEL, PMM1, PMP22, PNKP, PNMT, PNN, PNO1, PNP, PNPLA2, PNPLA8, POLA1, POLD1, POLD4, POLE, POLG, POLQ, POLR3A, POLR3D, POLR3E, POLRMT, POMGNT2, POMT2, PON2, POP1, POPDC1, POPDC2, POSTN, PPDPF, PPFIBP1, PPM1H, PPP1CA, PPP1CB, PPP1R27, PPP2CA, PPP3CC, PPP4R2, PPP4R4, PPRC1, PPT1, PPT2, PPTC7, PRCP, PRDM15, PRDX1, PRDX6, PRELP, PRKAB1, PRKAG1, PRKAR1A, PRKCD, PRKCH, PRKCSH, PRKD3, PRKG1, PRL, PRMT5, PRMT7, PROX1, PRP4K, PRPF3, PRPF39, PRPF40A, PRPH2, PRR15L, PRRC2C, PRSS27, PRTG, PRXL2A, PSAP, PSCA, PSME3, PSME3IP1, PSME4, PTDSS2, PTGDS, PTGER4, PTGES, PTGS2, PTN, PTP4A3, PTPA, PTPN14, PTPRB, PTPRR, PTTG1IP, PUDP, PVALB, PWP2, PXDC1, PXDNL, PYCR1, QPCT, RAB11A, RAB11B, RAB11FIP1, RAB18, RAB31, RAB32, RAB35, RAB38, RAB7A, RAB8B, RABEPK, RAD23B, RAD50, RAD51, RAD54B, RAD9A, RADIL, RALB, RAMP1, RANBP2, RANGAP1, RAPH1, RASAL1, RASEF, RASGRF2, RASSF9, RAVER1, RBBP6, RBBP8, RBL1, RBM25, RBM26, RBM34, RBM39, RBM4B, RBMS1, RBP2, RBP3, RBP4, RCC1, RCE1, RCN2, RDH10, RDH11, RECQL4, REEP3, RELB, RELL2, RETREG1, RETSAT, RFC1, RFWD3, RGCC, RGL1, RGS21, RHCG, RHO, RHOC, RHOT1, RHOU, RIC8A, RICTOR, RIDA, RIF1, RILPL1, RIMS1, RIPK3, RMP24, RNASET2, RNF11, RNF114, RNF115, RNF122, RNF128, RNF167, RNF208, RNF213, RNF220, RNF24, RNPC3, RPA1, RPAP3, RPL3L, RPN2, RPS27L, RPS6KB1, RPUSD4, RRAGA, RRP1, RRP12, RRP36, RRS1, RSPH9, RTCA, RTCB, RWDD4, S100A1, S100A3, S100B, S100P, SAG, SAR1B, SARS2, SAT1, SBNO1, SBSPON, SC5D, SCAI, SCARB1, SCD, SCG2, SCN4A, SDAD1, SDC2, SDC4, SDHB, SDHC, SDS, SEC16B, SEC23IP, SEC24D, SEC31A, SELENBP1, SELENON, SEMA4G, SEMA6D, SEPTIN2, SERAC1, SERINC3, SERINC5, SERPINA1, SERPINA10, SERPINA5, SERPINE1, SERTAD2, SESN1, SESN3, SETD1B, SETD4, SETD6, SEZ6, SF3A1, SF3B3, SFMBT1, SFSWAP, SFXN5, SGCA, SGK1, SGK2, SGK3, SGMS2, SGTA, SHC1, SHISA4, SHTN1, SIDT2, SIGMAR1, SIN3A, SINHCAF, SIRT5, SIRT7, SIX1, SKIC2, SKP2, SLBP, SLC10A7, SLC12A6, SLC13A4, SLC15A2, SLC16A13, SLC16A3, SLC16A6, SLC16A7, SLC17A5, SLC1A7, SLC22A2, SLC25A24, SLC25A25, SLC25A28, SLC25A36, SLC25A43, SLC25A45, SLC2A1, SLC2A12, SLC30A4, SLC35B1, SLC38A3, SLC39A11, SLC40A1, SLC41A2, SLC43A1, SLC43A2, SLC44A1, SLC44A4, SLC45A2, SLC4A1AP, SLC6A13, SLC6A19, SLC7A1, SLC7A6, SLC8A3, SLC8B1, SLC9A3, SLC9A6, SLC9D1, SLITRK4, SLN, SMARCAD1, SMARCAL1, SMARCC1, SMC2, SMG1, SMIM14, SMOC1, SMPD4, SMPDL3B, SMPX, SMYD1, SMYD5, SNAP47, SNAPC4, SNCA, SNCAIP, SNRNP70, SNRPA, SNRPA1, SNTA1, SNX1, SNX11, SNX18, SNX24, SNX33, SNX8, SNX9, SOCS3, SORBS1, SOS1, SP8, SPACA5B, SPAG6, SPDL1, SPEF2, SPEGNB, SPINT1, SPOCK2, SPON1, SPTLC2, SQLE, SQSTM1, SRCAP, SRL, SRSF11, SRSF2, SRSF3, SRSF4, SRSF5, SSBP2, SSC5D, SSR1, ST3GAL2, STAP2, STARD10, STARD5, STAT1, STAT3, STAT5B, STAT6, STAU2, STBD1, STK16, STK35, STMN4, STOM, STOX2, STT3B, STX11, SULT2B1, SUMO3, SUZ12, SYNGR1, SYNM, SYNPO2L, TACC1, TACSTD2, TAF1, TAF15, TAF4, TAF6, TAFA2, TAGLN, TAL1, TAOK3, TARBP1, TARDBP, TAX1BP1, TBC1D15, TBC1D17, TBC1D22B, TBC1D24, TBC1D7, TBL3, TBXAS1, TBXT, TCAP, TCN2, TCP11L2, TCTA, TEAD3, TEAD4, TECR, TENT5A, TFAP2B, TFRC, TGFB3, TGFBR2, TGM2, TGM5, TGS1, THADA, THBS1, THBS4, THG1L, THRB, THUMPD3, TICRR, TIFA, TIGAR, TIMELESS, TIMM10, TIMM44, TIMP2, TIMP3, TINAGL1, TIPARP, TIPIN, TJP3, TK1, TLCD2, TLCD3B, TLE3, TLX3, TM4SF1, TM6SF2, TM7SF2, TMBIM1, TMCC3, TMEM100, TMEM106A, TMEM150A, TMEM154, TMEM161B, TMEM163, TMEM182, TMEM201, TMEM209, TMEM255A, TMEM259, TMEM267, TMEM272, TMEM38B, TMEM41A, TMEM47, TMEM63B, TMEM65, TMEM67, TMEM79, TMSB4X, TMT1A, TMTC3, TNC, TNFAIP1, TNFAIP8, TNFRSF11B, TNFRSF14, TNFRSF6B, TNMD, TNNC1, TNNC2, TNNI1, TNNI2, TNPO2, TOB1, TOMM20, TOMM40, TOMM70, TONSL, TOP1, TOP3A, TOR1B, TPD52L1, TPI1, TPM1, TPM4, TPPP3, TPR, TRABD, TRAPPC14, TRAPPC6B, TRAPPC8, TRIB1, TRIB2, TRIM11, TRIM16, TRIM25, TRIM35, TRIM39, TRIM69, TRIP6, TRIT1, TRMT13, TRMT2A, TRPA1, TRPM1, TRRAP, TSC22D2, TSC22D3, TSKU, TSPAN11, TSPAN13, TSPAN3, TSPAN33, TSPAN7, TSPAN8, TSPO, TSR1, TSTD1, TTC14, TTC31, TUB, TUBA1B, TUBGCP3, TUFT1, TULP4, TUNAR, TUT1, TWIST1, TWNK, TXLNA, TXNIP, TXNRD3, TYK2, TYMS, TYR, U2AF2, U2SURP, UBA1, UBA6, UBAP1, UBAP1L, UBE2D2, UBE2E1, UBE2I, UBE2K, UBE4A, UBN2, UBTF, UCP2, UGGT1, UGGT2, UHRF1, UNC79, UPF1, UPP2, UQCC1, UQCRC2, URB1, URB2, URGCP, USF1, USF3, USP1, USP10, USP14, USP2, USP25, USP28, USP37, USP40, USP42, USP53, USPL1, UTP20, UTP6, UTS2R, VAMP2, VASN, VCL, VGF, VGLL2, VPS28, VPS37A, VPS37C, VPS37D, VPS41, VPS4B, VSX2, VWA1, VWC2L, VWDE, WARS1, WBP1L, WBP2, WDHD1, WDR24, WDR35, WDR36, WDR41, WDR45, WDR55, WDR70, WDR75, WDR77, WFDC3, WFS1, WIPI1, WIPI2, WNK4, WNT9B, XBP1, XDH, XIRP2, XPNPEP1, XPO1, XPO5, XPO7, XRCC3, YAP1, YEATS2, YLPM1, ZAN, ZBTB12, ZBTB18, ZCCHC4, ZCCHC7, ZDBF2, ZDHHC5, ZEB2, ZFAND2B, ZFP36L1, ZFP91, ZFPM1, ZFR, ZFTRAF1, ZFYVE1, ZMYM2, ZMYM4, ZNF106, ZNF154, ZNF16, ZNF207, ZNF208, ZNF214, ZNF235, ZNF3, ZNF318, ZNF345, ZNF362, ZNF410, ZNF462, ZNF598, ZNF609, ZNF652, ZNF704, ZNHIT6, ZNRF2, ZPR1, ZRANB3, ZSCAN2, ZYG11B, ZYX
